Paper: PMC11734420
Source: Rummagene, which extracts columns of genes from supplementary tables. Genes are given as human symbols even where the study used another organism, and not in the table's order.

Column: 12920_2024_2067_MOESM2_ESM.xlsx-TableS2-Table_S2_Differential_Gene_Expression_Results; 12920_2024_2067_MOESM2_ESM.xlsx-TableS2-Unnamed_1; 12920_2024_2067_MOESM2_ESM.xlsx-TableS5-Table_S5_Transcriptional_Regulatory_Factor_Prediction_Results
Genes (9): HSPB8, SORT1, ICAM1, LYPD3, SLC1A1, APBB1IP, KRT16, PDE4D, CD24
